Paper: PMC13769095
Gene lists read by software from the paper's tables and supplementary files (Rummagene). Names were converted to human gene symbols, whatever the organism studied; row order is not kept.

Column: mmc3.xlsx-Data_S9-Unnamed_0
Genes (8): LIFR, CCL4, CCL19, TNFSF14, FGF19, MBNL1, FGF5, IL15RA

Column: mmc3.xlsx-Data_S17-Unnamed_4
Genes (11): TNFSF11, CD40LG, FGF5, LIFR, TNFSF10, CCL19, TNFSF14, CXCL5, IL10, CCL20, CCL4
